Source: Rummagene, which extracts columns of genes from supplementary tables. Genes are given as human symbols even where the study used another organism, and not in the table's order.

Genes (8): ADCY10 INO80D LMOD3 NHSL2 NINJ1 PARM1 STX16 TCF7L1
Column: MEC-35-e70561-s001.docx-8-Genes

Paper: PMC13595099
